Paper: PMC8837774 (part 2 of 2)
Gene lists read by software from the paper's tables and supplementary files (Rummagene). Names were converted to human gene symbols, whatever the organism studied; row order is not kept.

Column: 41467_2022_28473_MOESM12_ESM.xlsx-Sheet1-Spinal_Cord_Specific
Caption: human spinal cord samples from two females (53- and 68-years old) and one male (3**9**)  Supplementary Data 9
Genes (250): ABHD12 ACSL1 ANP32B ANXA11 ANXA2 AP1S2 APEX1 APH1A AREG ARF4 ARF5 ARF6 ARL2 ARPC4 ATF3 ATOX1 ATP1A1 ATP6V0D1 AURKAIP1 BAG3 BASP1 BCL2A1 BLVRB C12orf57 C1QBP CALM3 CBR1 CCT4 CCT8 CDC37 CHMP2A CHMP4B CHMP5 CIB1 CIMAP1B CLDN11 CLK1 CLU CNDP2 CORO1B COX14 COX7A2L CREM CRYAB CSNK1A1 CSNK2B CTNNB1 CYC1 DBNL DDT DNAJC15 DRAM2 DSTN DUT DYNLRB1 ECHS1 EFHD2 EIF1B EIF3D EIF3I EIF4EBP1 ENG ENSA ENY2 EPSTI1 ERGIC3 ESD ETFB F13A1 FERMT3 FIS1 G0S2 GAA GHITM GPM6B GRINA GSTK1 GSTO1 HEXB HMGA1 HMGB2 HNRNPA0 IDH1 IDI1 IFI44 IRF7 ISG15 KCNMA1 KDELR1 LEPROT LGALS3BP LSM4 LSM5 LSM7 LY6E MAP1LC3B MAP3K8 MAT2A MDH2 MFF MFSD1 MRFAP1 MRPL20 MRPL23 MRPL41 MRPL51 MRPL57 MSRB2 MTCH1 MTHFD2 NAA10 NAMPT NANS NDUFAB1 NDUFAF3 NDUFB10 NDUFB5 NDUFB9 NDUFS2 NDUFS7 NDUFS8 NDUFV2 NENF NHP2 NPL NR4A1 NUCB1 NUDT14 OAZ2 OSTF1 PA2G4 PABPC4 PAIP2 PCNP PDXK PFKFB3 PGLS PIH1D1 PIM1 PIN1 PLK3 PLP1 PLSCR1 POLR1D POLR2E PPDPF PPP1CB PPP4C PRDX2 PRDX3 PRDX6 PRKAR1A PSMB10 PSMB2 PSMB6 PSMB7 PSMB8 PSMB9 PSMD4 PSMD8 PTGDS PTPN2 PYURF QDPR RAB11A RAC2 RAD23A RANBP1 RBPJ RER1 RGS2 RHEB RHOC RNF149 RNF7 RNH1 RPS19BP1 RSL24D1 RTN3 RWDD1 S100A10 S100B SAP30 SAT2 SCAND1 SCP2 SDHB SDHC SERPINB1 SERPING1 SF3B6 SH3GLB1 SIVA1 SLC31A2 SLC39A1 SLC7A7 SMS SNCA SNRPB SNRPC SNX17 SNX6 SOCS3 SPG21 SRP9 SSU72 STMN1 STXBP2 SUMO1 SUMO3 SYF2 TAGLN2 TBCB TCOF1 TFRC TGFBI THEMIS2 TIMM13 TKT TMBIM1 TMEM107 TMEM160 TMEM165 TMEM167A TMEM70 TMEM9B TNFSF13B TRABD TSC22D3 TSC22D4 TUFM TWF2 TXNL4A UBE2D2 UBE2I UBE2L6 USF2 VDAC2 VKORC1 VOPP1 WDR1 YPEL5 YWHAQ YWHAZ ZDHHC12 ZFAND5 ZFAND6 ZNF706 ZNHIT1 ZYX

Column: 41467_2022_28473_MOESM12_ESM.xlsx-Sheet1-Sankowski_et_al_Specific
Caption: human spinal cord samples from two females (53- and 68-years old) and one male (3**9**)  Supplementary Data 9
Genes (118): ABHD15 ACSM5 ADRB2 ARHGAP12 ARHGAP27 ARIH1 ASTN2 ATF6 ATXN3 BRD2 C5AR2 CA5A CDK5RAP3 CEP68 CEP89 CHCHD5 CLN8 CMC2 CNKSR3 CTTNBP2NL CYB561A3 DAGLB DFFA DGKH DNAJC10 DSG2 EIF4H EPCIP EPN1 FAM120A FAXC FBLIM1 FBXL20 FMN1 GATD1 GGPS1 GMEB1 GNL3L GOLGA2 GPRIN3 GRK3 GTF2H2C GTF2I HP1BP3 HVCN1 IREB2 IRF2BP2 KIAA0930 KIF5B KPNA4 KPNA6 LRP10 MACC1 MED13L METTL21A METTL2B MLLT6 MPV17L MRE11 MSL1 MTMR9 NCBP3 NNT NR3C1 ODF2L ORAI1 ORC4 PALD1 PCNX4 PCYT1A PIK3C3 PLEKHA2 PPP1R3B PRKX PRPF40A PRXL2A PTPRJ PUM1 RAB29 RBM28 RNASEK RNF14 RNF216 RUBCN RUNDC1 SBNO1 SEL1L SERAC1 SERINC1 SERINC3 SFT2D2 SIK2 SLC14A2 SLC15A2 SLC8A1 SLTM SSH1 STAT6 SWAP70 TFDP2 TM9SF2 TMEM134 TP53I11 TRIM22 TRIM72 TTC17 UGGT1 VRK3 WAC XKR4 YY1 ZNF24 ZNF26 ZNF283 ZNF562 ZNF585B ZNF605 ZNF655

Column: 41467_2022_28473_MOESM12_ESM.xlsx-Sheet1-Masuda_et_al_Specific
Caption: human spinal cord samples from two females (53- and 68-years old) and one male (3**9**)  Supplementary Data 9
Genes (118): ABCC9 ANKRD22 ARHGAP22 ARHGAP25 ARID4A ARL4C ATF7IP B4GALT1 BBX BCAT1 BCL6 C3orf62 CAPNS1 CCDC112 CCL5 CCL8 CDC50A CHURC1 CLEC5A CSF1 CSRNP1 CTBP2 CXCL8 CYTH3 DAAM1 DARS1 DELE1 DENND2A DICER1 DPP8 DST EDN1 ELL2 ENPP1 EPM2AIP1 ETNK1 FADS1 FOXP1 GIMAP7 GPATCH2L GPR155 GRK2 H4C3 HBB HNRNPR HNRNPU IBA57 IL1A IL6 INHBA INTS6 IRAK2 ITGAV KCNQ3 KDM6B KRCC1 LCP2 LILRB1 LIPG LPIN2 MATR3 MDM2 MIDN MPEG1 MPHOSPH10 MTUS1 MYLIP NEMF NR4A3 NUFIP2 OFD1 OSM PDE6A PDPN PHF20 PIAS1 PJA2 PKN2 PLAU PLEC PRAG1 PRDM1 PRKAR2A PSME3IP1 PTGS2 PTK2B PURB RANBP2 RASSF5 RB1CC1 RGL1 RIF1 RILPL2 RNF103 ROCK1 RSF1 SLC11A2 SPRY1 SPRY2 SREK1 SSPN ST6GALNAC3 ST8SIA4 TASL TIPE3 TLR1 TMEM156 TNFRSF10B TOP1 TRIB1 TRIP12 TSC22D2 UNC5B VEGFA WIPF2 XIRP1 ZMAT1 ZNF331

Column: 41467_2022_28473_MOESM12_ESM.xlsx-Sheet1-Olah_et_al_Specific
Caption: human spinal cord samples from two females (53- and 68-years old) and one male (3**9**)  Supplementary Data 9
Genes (143): ADISSP ADM AEN AGPAT2 ANAPC11 ARL6IP4 ARLN ATP5F1A ATP5F1D ATP5IF1 ATP5MC1 ATP5MC3 ATP5ME ATP5MF ATP5MG ATP5MJ ATP5MK ATP5PD ATP5PF ATP5PO BEST1 BRD3 BST2 C12orf75 C1orf162 C1orf56 CALHM6 CASP1 CBX3 CCND1 CD300A CD59 CD68 CD99 CDC42SE1 CDK2AP2 CHI3L1 CHIT1 CHMP4A COPE COPS9 CPVL CRELD2 CSF2RA CTSL CYTL1 DDX18 DDX21 DDX24 DNAJA1 DNAJB11 DNAJC3 DNAJC8 EBI3 EIF5A ELOB ERP44 FAM174C FCGBP FGD2 FXYD5 GABARAP GATM GSTM3 H1-2 H2AZ1 H2BC21 H2BC9 HLA-DQA2 HMGN2 HSBP1 HSPD1 IFI27 IFI6 IL4I1 KRT10 LGALS3 LPL LSM14A MANF MICOS10 MICOS13 MNDA MRPL52 MT1E MT2A MZT2B NCF1 NDUFA11 NDUFB1 NDUFB3 NDUFC1 NHSL2 NME1 NOP53 ORMDL1 OSTC PDIA4 PHLDA1 PHTF1 PILRA PLA2G7 PPM1K PRPF38A PRR13 PRTFDC1 PTGES3 RARA RASGEF1B RBIS RBM6 RCSD1 REX1BD RNASE2 RPN1 RPS4Y1 S100A9 SDCCAG8 SELENOH SELENOK SELENOP SELENOS SELENOT SELENOW SEPHS2 SLC1A5 SLC20A1 SLC25A6 SNRPG SNU13 SOX4 SPCS3 SUMO2 TAF1D TM2D3 TRIR TRMT1 UBE2B UQCC2 USP15 VPS28 XRCC5 YTHDC2

Column: 41467_2022_28473_MOESM12_ESM.xlsx-Sheet1-Common_genes
Caption: human spinal cord samples from two females (53- and 68-years old) and one male (3**9**)  Supplementary Data 9
Genes (311): A2M ACTB ACTG1 ACTR2 ADAM28 ADAP2 ADGRG1 ADORA3 AIF1 AKR1A1 ALOX5AP ANXA5 AP1B1 APBB1IP APLP2 APMAP APOE ARGLU1 ARHGAP24 ARHGDIB ARL5A ARL6IP5 ARPC1B ARPC2 ARPC3 ARRB2 ASAH1 ATP6V0B ATP6V1B2 AXL B2M BHLHE41 BIN1 BTG2 C1QA C1QB C1QC C3 C3AR1 CALM1 CALM2 CANX CAP1 CAPZB CCL4 CCNI CD14 CD37 CD53 CD63 CD74 CD81 CD83 CD84 CDC42 CDKN1A CEBPB CELF2 CFL1 CH25H CHD9 CIRBP CMTM6 CNPY3 CORO1A COX4I1 CREG1 CSF1R CSF3R CST3 CTSB CTSC CTSD CTSH CTSS CX3CR1 CYBB CYFIP1 DDX5 DNASE2 DUSP1 EEF1B2 EEF2 EGR1 EIF4A2 ENTPD1 EPB41L2 EVI2A EVI2B EVL FAM133B FAU FCER1G FCGR1A FCGRT FEZ2 FGL2 FOS FPR1 FSCN1 FTH1 FTL GAPDH GIMAP4 GLDN GLRX GLUL GNAI2 GNAS GPR183 GPR34 GPX1 GRB2 GRN GSN HCK HCLS1 HERPUD1 HLA-DMA HNRNPA1 HNRNPA2B1 HNRNPC HNRNPDL HNRNPH1 HNRNPK HSP90AA1 HSP90AB1 HSP90B1 HSPA1A HSPA1B HSPA5 HSPA8 HTRA1 ID2 IER2 IGSF6 IL13RA1 IL18 IL1B IRF8 ITGB2 ITM2B JUN JUNB KCNMB1 KCTD12 KLF6 KTN1 LAMP1 LAMP2 LAPTM4A LAPTM5 LGMN LHFPL2 LPAR6 LPCAT2 LY86 MAFB MARCKS MEF2A MEF2C MT-ATP6 MT-CO1 MT-CO2 MT-CO3 MT-CYB MT-ND1 MT-ND2 MT-ND3 MT-ND4 MT-ND5 MTDH MYL6 NAA20 NAP1L1 NFKBIA NPC2 NUCKS1 NUDT3 OAZ1 OLFML3 PADI2 PDIA3 PFN1 PKM PLEK PLXDC2 PNISR PNRC1 POU2F2 PPT1 PRPF38B PSAP PTAFR PTMA PTPRC PTPRE RAC1 RAP1A RBM25 RBM39 RGS1 RGS10 RHOA RNF130 RPL10A RPL11 RPL13 RPL13A RPL18 RPL18A RPL19 RPL23 RPL26 RPL27 RPL27A RPL28 RPL29 RPL3 RPL32 RPL34 RPL35 RPL35A RPL36 RPL37 RPL38 RPL39 RPL4 RPL6 RPL9 RPLP2 RPN2 RPS10 RPS11 RPS12 RPS13 RPS14 RPS15 RPS15A RPS16 RPS18 RPS19 RPS2 RPS20 RPS23 RPS27A RPS27L RPS28 RPS3 RPS3A RPS4X RPS5 RPS6 RPS8 RPS9 RTN4 S100A11 SAMSN1 SARAF SAT1 SCAMP2 SCIN SEC62 SERF2 SERP1 SERPINF1 SGK1 SH3BGRL3 SKAP2 SLC1A3 SLC25A3 SLC25A37 SLC2A5 SLCO2B1 SMAP2 SON SORL1 SPP1 SRGAP2 SRRM2 SRSF11 SRSF2 SRSF5 SRSF7 SSR1 SUSD3 TBXAS1 TLN1 TMBIM6 TMEM119 TMEM176B TMSB10 TMSB4X TPT1 TRA2B TREM2 TUBA1A TUBB TXNIP TYROBP UBA52 UBB UBC WASF2 WSB1 YBX1 YWHAB YWHAE ZFP36 ZFP36L1 ZFP36L2

Column: 41467_2022_28473_MOESM11_ESM.xlsx-Sheet1-Unnamed_3
Caption: at the single-cell level in human spinal cord samples from two females (53- and 6**8**)  Supplementary Data 8
Genes (131): ABHD12 ACTB ADCK2 AIF1 ALCAM ANKH ANXA2 ANXA5 APOC1 APOC2 APOE AQP9 ARPC2 ATP6V0B ATP6V1F BCAP31 BIN1 BRI3 C2 C3AR1 CALM1 CCND1 CD14 CD180 CD276 CD63 CD84 CD9 CLEC5A CLIC1 CSTB CTSB CTSD CYP19A1 CYSTM1 DDAH2 DHRS9 DNPH1 DOK2 EMP3 ENG FABP5 FCER1G FCGRT FGR FNIP2 FTH1 FTL G0S2 GADD45G GBP2 GLDN GNB4 GOLIM4 GPNMB GPR137B GSTM4 GSTO1 GYPC HAMP HAVCR2 HCST HM13 HMOX1 HS3ST1 HSPB1 HTRA1 IER5 IL4I1 IRAK1 ITGAX LGALS1 LGALS3 LGMN LIMS1 LIPA LITAF LPL M6PR MFSD12 MGST3 MMD MPP1 MSR1 MTSS1 NBL1 NOP10 NPL OLFM2 P2RX4 PDLIM7 PDXK PHLDA1 PIH1D1 PLA2G15 PLA2G7 PLTP PPP1R14B PTPN6 RAB42 RAMP1 RGCC RGS16 RHOC RNASE1 RTN4 S100A10 S100A8 SCARB2 SDC2 SH3BGRL3 SH3GLB1 SIRPA SLC16A3 SPP1 ST6GAL1 SYNGR2 TCN2 TIMP1 TIPE3 TMEM70 TNFRSF12A TNS3 TREM2 TXN TYROBP UBE2J1 UCP2 VDAC1 VIM WDR1

Column: 41467_2022_28473_MOESM11_ESM.xlsx-Sheet1-Unnamed_5
Caption: at the single-cell level in human spinal cord samples from two females (53- and 6**8**)  Supplementary Data 8
Genes (25): ANXA2 ANXA5 APOC1 APOE BRI3 C3AR1 CD63 CD9 CSTB CTSB CTSD EMP3 FABP5 FTH1 GPNMB GPR137B ITGAX LGALS1 LGALS3 LPL NPL RAMP1 SLC16A3 SPP1 TYROBP

Column: 41467_2022_28473_MOESM14_ESM.xlsx-heatmap_cell_a-Unnamed_0
Caption: and TPM3 (tropomyosin 3), which regulates actin dynamics (Supplementary Fig. 12n and Supplementary Data **11**)  Supplementary Data 11
Genes (23): ADGRB1 ATP2B1 BMPR1A CEP57 CREB3L1 CRISPLD2 DMTF1 EDIL3 ERP44 FAM76B FGF18 GTF2H4 IGFBP3 INVS JRKL MAN1A2 MYRFL PKD1L3 RABEPK SLC33A1 TAOK1 TBCEL TTYH2

Column: 41467_2022_28473_MOESM14_ESM.xlsx-generifs_cell_a-symbol
Caption: and TPM3 (tropomyosin 3), which regulates actin dynamics (Supplementary Fig. 12n and Supplementary Data **11**)  Supplementary Data 11
Genes (21): ADGRB1 ATP2B1 BMPR1A CEP57 CREB3L1 CRISPLD2 DMTF1 EDIL3 ERP44 FGF18 GTF2H4 IGFBP3 INVS MAN1A2 MYRFL PKD1L3 RABEPK SLC33A1 TAOK1 TBCEL TTYH2

Column: 41467_2022_28473_MOESM14_ESM.xlsx-heatmap_cell_b-Unnamed_0; 41467_2022_28473_MOESM14_ESM.xlsx-generifs_cell_b-symbol
Caption: and TPM3 (tropomyosin 3), which regulates actin dynamics (Supplementary Fig. 12n and Supplementary Data **11**)  Supplementary Data 11
Genes (8): ATP2B1 CD55 CREB3L1 EFHD2 HLA-DQB1 IST1 MTMR2 PPP6C

Column: 41467_2022_28473_MOESM14_ESM.xlsx-heatmap_cell_c-Unnamed_0
Caption: and TPM3 (tropomyosin 3), which regulates actin dynamics (Supplementary Fig. 12n and Supplementary Data **11**)  Supplementary Data 11
Genes (139): ACO2 ACOXL AMIGO3 ANKRD11 ANO8 AP1G1 ARHGAP15 ARIH2 ARPC2 ATAD2B ATP2B1 ATXN1L BAG6 BBX BPTF BTG3 C3orf62 C8orf89 CALU CAMK1D CAMK4 CCDC169 CCDC82 CDHR4 CHD4 CHMP1A CLYBL COL11A2 COL27A1 COX7A2L CREB3L4 CRTC2 CSNK1D CYB5R3 DALRD3 DDA1 DDX39B DENND4B DTX2 ECM1 EEA1 EHBP1L1 ENO1 FAM120A FIZ1 FKBPL FRMD8 GATAD2A GATAD2B GMFG GOLPH3 GTF3C2 HAAO HEXIM1 HEXIM2 HIVEP1 IFNB1 IL20RB IPCEF1 IST1 JDP2 JRKL KCNJ14 KDM4A KHDC3L KIF5A KIZ KLF7 LRFN1 MAML3 MAP3K11 MGRN1 MPG MSL2 MTA3 N4BP2L2 NAB2 NF1 NFYA NOP14 NRBP1 NUP210L PACS1 PCBP2 PCCB PDE4B PHF2 PHLPP1 PIK3C2B PKD1L3 PNRC1 POFUT2 POLDIP3 PPA2 PTBP1 PTMA PURB QRICH1 RAB11FIP1 RHOA RNF19A RPL35 SCYL1 SF3B2 SKAP2 SKIC2 SLC25A20 SLC25A33 SLC26A9 SLC39A1 SMYD5 SP4 SSU72 STAG1 STAT6 STK24 TANK TET2 TMBIM1 TMEM176B TNF TPM3 TRAF4 TREML1 TRMT10C TSC22D1 TTC7B UGCG USP19 USP4 USP49 VASN WAC WRN XRN2 ZBTB41 ZFHX3 ZNF101 ZNF664

Column: 41467_2022_28473_MOESM14_ESM.xlsx-generifs_cell_c-symbol
Caption: and TPM3 (tropomyosin 3), which regulates actin dynamics (Supplementary Fig. 12n and Supplementary Data **11**)  Supplementary Data 11
Genes (129): ACO2 ACOXL AMIGO3 ANKRD11 ANO8 AP1G1 ARHGAP15 ARIH2 ARPC2 ATAD2B ATP2B1 ATXN1L BAG6 BBX BPTF BTG3 CALU CAMK1D CAMK4 CDHR4 CHD4 CHMP1A CLYBL COL11A2 COL27A1 COX7A2L CREB3L4 CRTC2 CSNK1D CYB5R3 DALRD3 DDA1 DDX39B DTX2 ECM1 EEA1 EHBP1L1 ENO1 FAM120A FIZ1 FKBPL FRMD8 GATAD2A GATAD2B GMFG GOLPH3 GTF3C2 HAAO HEXIM1 HEXIM2 HIVEP1 IFNB1 IL20RB IPCEF1 IST1 JDP2 KCNJ14 KDM4A KHDC3L KIF5A KIZ KLF7 MAML3 MAP3K11 MGRN1 MPG MSL2 MTA3 N4BP2L2 NAB2 NF1 NFYA NOP14 NRBP1 PACS1 PCBP2 PCCB PDE4B PHF2 PHLPP1 PIK3C2B PKD1L3 PNRC1 POFUT2 POLDIP3 PPA2 PTBP1 PTMA PURB QRICH1 RAB11FIP1 RHOA RNF19A RPL35 SCYL1 SF3B2 SKAP2 SKIC2 SLC25A20 SLC25A33 SLC26A9 SLC39A1 SMYD5 SP4 SSU72 STAG1 STAT6 STK24 TANK TET2 TMBIM1 TMEM176B TNF TPM3 TRAF4 TREML1 TRMT10C TSC22D1 TTC7B UGCG USP19 USP4 USP49 VASN WAC WRN XRN2 ZFHX3 ZNF664

Column: 41467_2022_28473_MOESM14_ESM.xlsx-heatmap_cell_e-Unnamed_0; 41467_2022_28473_MOESM14_ESM.xlsx-heatmap_cell_e-Unnamed_1
Caption: and TPM3 (tropomyosin 3), which regulates actin dynamics (Supplementary Fig. 12n and Supplementary Data **11**)  Supplementary Data 11
Genes (41): ABT1 ACADVL ACSL1 ACTR10 ATP6V0D1 C6orf62 CAMK1D CD2BP2 CDS1 CTSB DYNLRB1 GPD2 GPX1 HIF1AN ITGAL KCTD10 LHX2 LILRB3 MAN1C1 MFHAS1 MGST2 MYOZ1 NAB2 PKM POP4 PRDX6 PSMB1 PWP1 REEP5 RNFT1 RTN4 SDCCAG8 SERPING1 SLC29A1 SLC38A7 TGFB1I1 TOM1 TSKU TUBB VAT1 WDR12

Column: 41467_2022_28473_MOESM14_ESM.xlsx-generifs_cell_e-symbol
Caption: and TPM3 (tropomyosin 3), which regulates actin dynamics (Supplementary Fig. 12n and Supplementary Data **11**)  Supplementary Data 11
Genes (39): ACADVL ACSL1 ACTR10 ATP6V0D1 CAMK1D CD2BP2 CDS1 CTSB DYNLRB1 GPD2 GPX1 HIF1AN ITGAL KCTD10 LHX2 LILRB3 MAN1C1 MFHAS1 MGST2 MYOZ1 NAB2 PKM POP4 PRDX6 PSMB1 PWP1 REEP5 RNFT1 RTN4 SDCCAG8 SERPING1 SLC29A1 SLC38A7 TGFB1I1 TOM1 TSKU TUBB VAT1 WDR12

Column: 41467_2022_28473_MOESM14_ESM.xlsx-heatmap_cell_f-Unnamed_0; 41467_2022_28473_MOESM14_ESM.xlsx-heatmap_cell_f-Unnamed_1
Caption: and TPM3 (tropomyosin 3), which regulates actin dynamics (Supplementary Fig. 12n and Supplementary Data **11**)  Supplementary Data 11
Genes (5): CTSW MVD SAFB2 SMC4 SNX20
